Paper: PMC12008100
Source: Rummagene, which extracts columns of genes from supplementary tables. Genes are given as human symbols even where the study used another organism, and not in the table's order.

Column: 262_2025_4034_MOESM5_ESM.xlsx-Supplementary_Table_3-Supplementary_Table_3_Differentially_Expressed_proteins_between_different_clusters_in_CPTAC_database
Genes (752): ABCA1, ABI3, ABI3BP, ABTB3, ACAA2, ACAP2, ACOX2, ACP6, ACSBG1, ACSL1, ACSL4, ACTR2, ADGRG1, ADI1, ADNP, ADPGK, ADSL, ADSS2, AFAP1L1, AGAP1, AGPS, AIF1, AJUBA, AK6, AKR1B10, AKR1C1, AKR1C3, ALDH3B1, ALDH7A1, ALDOA, ALOX5, ALOX5AP, ALPK1, AMPD3, ANKRD44, ANKS1A, ANP32A, ANPEP, ANXA11, AP1G2, APBB1IP, APC2, ARC, ARFIP2, ARHGAP10, ARHGAP15, ARHGAP22, ARHGAP23, ARHGAP24, ARHGAP30, ARHGAP35, ARHGAP4, ARHGAP45, ARHGAP9, ARHGDIB, ARHGEF7, ARMCX6, ARNT2, ARPC1B, ARPC2, ARPC3, ARPC4, ARPC5, ARRB2, ASH2L, ASIC1, ASPH, ASPSCR1, ATAD2, ATAT1, ATG3, ATP13A3, ATP1B3, ATP7A, ATRX, ATXN10, AXL, B3GAT3, B4GALT1, BACH1, BAG5, BIN2, BLOC1S2, BMP7, BRD7, BRF1, BST1, BTK, C15orf40, C17orf75, C2CD2, C2orf72, C5AR1, CACNB2, CAMSAP2, CAPZA1, CARD9, CAST, CAV1, CBL, CBR3, CBX4, CBX5, CBX8, CCDC124, CCDC71L, CCDC85C, CCDC88B, CD109, CD14, CD163, CD180, CD274, CD2AP, CD34, CD4, CD40, CD84, CDC42BPB, CDC42EP1, CDCA7L, CDH4, CDH6, CDK6, CDKN2A, CDKN2C, CENPV, CEP78, CERT1, CHAMP1, CHD7, CHUK, CIAO2B, CIB1, CKB, CLIC1, CLIC2, CLIP2, CORO1A, CPNE2, CPSF4, CREB5, CRIP2, CRYBG1, CRYBG3, CSE1L, CSK, CSPG4, CTDSPL2, CTNNA1, CTNND2, CTPS2, CTSB, CTSC, CTSL, CTSZ, CXXC5, CYBB, CYP2S1, CYRIB, CYTH4, DAB2, DAGLB, DCAF6, DCBLD2, DCHS1, DCLK1, DCLK2, DCPH1, DDO, DDR1, DDX1, DDX17, DDX6, DEF6, DENND2A, DENND3, DGKZ, DHX30, DIAPH1, DIAPH2, DNAAF9, DNAJC1, DNAL4, DNMBP, DNMT3A, DOCK10, DOCK11, DOCK8, DOK3, DOP1B, DPF3, DPP6, DPYD, DTD1, DUSP23, DYNC1I2, EDNRB, EEPD1, EFCAB7, EGFR, EHBP1, EHBP1L1, EHHADH, EHMT2, EIF3H, ELOVL5, ELP4, EMB, EML3, EML4, EMSY, ENGASE, ENPP4, ENTPD1, EPHB3, EPM2AIP1, EPN2, EPS8, ERF, ERP44, ESYT1, ETV1, EVI2B, EXD2, F11R, F13A1, FAH, FAM114A1, FAM131B, FAM151B, FANCI, FBXW5, FCER1G, FCGBP, FCGR1A, FCGR2A, FCGR3A, FCHO1, FERMT2, FEZ1, FGD3, FHOD1, FLCN, FLII, FLNB, FMNL1, FOXG1, FOXJ3, FPR1, FREM2, FTO, FYB1, FZD6, GAA, GAB1, GALNT13, GALNT2, GASK1B, GATAD2B, GBA1, GBF1, GCLM, GFPT2, GGA2, GGCX, GIMAP1, GIMAP4, GIMAP7, GIMAP8, GLA, GLB1, GMFG, GMIP, GNPTG, GPHN, GPRIN3, GPSM1, GPSM3, GPX3, GRB2, GRIA3, GRIK3, GRPEL1, GSTO1, GSX1, GTF2F2, GTF2I, GTPBP1, HACL1, HCK, HCLS1, HEATR5B, HEPH, HEXD, HGF, HIP1, HIVEP3, HK3, HMG20A, HMGB1, HMGB3, HPS6, HSD17B4, HSP90B1, IGF2R, IGFBP6, IGSF3, IKBIP, IKBKB, IKBKG, IL10RB, IL16, IL18, ILDR2, ING5, INKA2, INPP5D, INPP5F, IP6K1, IPO4, IPO8, IRAG2, IRF2BP1, IRF5, IRF9, ITGA3, ITGAM, ITGB1, ITGB2, ITGB5, ITPR3, IVNS1ABP, JUNB, KBTBD2, KBTBD6, KBTBD7, KCND3, KCTD10, KDM1B, KLHL25, LAIR1, LANCL2, LARP4B, LCP1, LCP2, LDLRAP1, LIG3, LILRB1, LIMA1, LIX1L, LMAN2, LMCD1, LNPEP, LOXL3, LPXN, LRMDA, LRP4, LRRC47, LRRC8C, LRRFIP1, LRRN1, LRRTM2, LSM14B, LST1, LUZP1, LYVE1, M6PR, MAGI1, MAN2A1, MAN2B1, MAP1B, MAPKAP1, MAPKAPK2, MARCHF1, MARK1, MBD3, MCRIP1, MEIS1, MEOX2, METTL3, MFSD1, MGST1, MLC1, MMP2, MMS19, MNDA, MPDZ, MPG, MPPED2, MRC1, MSR1, MSRB3, MTA1, MTAP, MTCL2, MTHFD2, MTRR, MVP, MYEF2, MYO10, MYO1F, MYO1G, MYOF, NAIP, NANS, NAP1L4, NAV2, NCALD, NCKAP1L, NCOR1, NDN, NECTIN3, NEDD4, NEIL2, NEK7, NEMF, NEO1, NETO2, NF1, NFIA, NFKB1, NFKB2, NFU1, NHS, NIBAN2, NKAIN3, NLGN3, NLN, NME4, NMRK1, NOP9, NOVA1, NOVA2, NPAS3, NPC1, NPC2, NRBF2, NRP2, NSD2, NSD3, NT5C3A, NT5DC1, NTHL1, NUDT1, NUDT5, NUMB, OBI1, OLIG2, OSTF1, OTULIN, OTULINL, P4HA2, PAFAH1B3, PALMD, PALS1, PANK4, PARP2, PARP4, PARVG, PATZ1, PAWR, PBRM1, PBXIP1, PCDH19, PCDHGC3, PCIF1, PCMTD2, PCTP, PDCD6IP, PDE4B, PDGFA, PDS5B, PEAK1, PECR, PFN1, PGM2, PHF14, PHF20L1, PHKG2, PHLDA1, PHLDA3, PIK3AP1, PIK3C2B, PIK3CD, PIK3CG, PIKFYVE, PIP4K2B, PITPNM1, PLA2G15, PLAUR, PLCB2, PLCG2, PLEKHA5, PLEKHA6, PLEKHA8, PLEKHO2, PLS1, PLXDC2, PNMA1, PNMA8A, PNMA8B, PNMA8C, POLDIP3, POMP, POU2F2, PPP1CC, PPP1R12A, PPP1R18, PPP2R3A, PPP2R5C, PPP5C, PRKACA, PRKAR1A, PRKD1, PRKRIP1, PRMT5, PROCR, PROS1, PRPF40B, PRPSAP2, PRR36, PRRX1, PSAT1, PSMC4, PSMC6, PSMD4, PSRC1, PSTPIP1, PTAFR, PTK2, PTPN12, PTPN18, PTPN2, PTPN21, PTPRC, PUDP, PYGO1, RAB27A, RAB43, RALGAPA1, RALGAPB, RAP1B, RAP2C, RARRES2, RASA3, RASAL2, RASAL3, RASSF1, RASSF4, RASSF5, RASSF8, RB1, RBBP4, RBM42, RCSD1, REL, RELB, RERE, RGMA, RGS12, RGS19, RGS6, RHBDF2, RICTOR, RIN2, RIN3, RIT1, RLBP1, RNASET2, RNF145, RNF180, RNF2, RNF214, ROBO2, ROCK1, RP9, RRAS, RTCB, RTRAF, RUSC1, S100A3, SAAL1, SACS, SALL1, SALL2, SAMSN1, SARM1, SARS2, SCHIP1, SCIN, SCPEP1, SCRN1, SDK1, SDR39U1, SEC23B, SEC23IP, SELENON, SEMA3A, SEPTIN11, SEPTIN7, SEPTIN9, SERPINB8, SERPINB9, SERPINE1, SETMAR, SEZ6L, SH3BGRL3, SH3GLB1, SHC1, SHOC2, SHROOM2, SIGMAR1, SIN3B, SIPA1L1, SKAP2, SLC1A5, SLC26A2, SLC2A5, SLC30A5, SLCO3A1, SLIT2, SLK, SMAD4, SMARCA1, SMARCA4, SMARCD2, SMARCD3, SMYD3, SNAP23, SNX7, SOCS2, SORBS3, SOX4, SOX5, SOX6, SOX8, SOX9, SPAST, SPI1, SPIN3, SPOCK2, SPRED2, SPRED3, SQSTM1, SRPK2, SRPRA, SRPRB, STAB1, STAMBPL1, STAT6, STC1, STEAP2, STING1, STOM, STRN4, STX3, STXBP2, SUB1, SUGP2, SULF1, SVIL, SYK, SYNGR2, SYNPO2, TANC2, TAOK1, TBC1D1, TBC1D16, TBC1D2B, TBC1D8, TBXAS1, TCIRG1, TDP1, TDP2, TDRD3, TES, TFCP2, TGFBI, TGOLN2, THBD, THYN1, TIMP1, TIPE2, TIPE3, TLK1, TLN2, TLR2, TLR7, TMEM179B, TMEM43, TMEM87B, TNFAIP8, TNRC18, TNRC6B, TNS3, TOP2B, TOR1B, TOR4A, TPBG, TPD52L2, TPM3, TPMT, TRAF1, TRAF4, TRAFD1, TRIM24, TRIM9, TRPM2, TRUB1, TSC22D3, TSPAN14, TTC39B, TUT7, TWF2, TXNRD1, UAP1, UBASH3B, UBR7, UHRF1, UNK, UPP1, USP48, VAMP8, VANGL2, VASP, VAV2, VPS13D, VPS51, VRK1, VSIG4, VSIR, WAS, WBP4, WDFY4, WDR12, WDR77, WDR89, WIPI1, XRCC1, XRN1, YLPM1, ZDHHC6, ZEB1, ZMYM2, ZNF185, ZNF24, ZNF280D, ZNF316, ZNF326, ZNF608, ZYG11B

Column: 262_2025_4034_MOESM5_ESM.xlsx-Supplementary_Table_4-Supplementary_Table_4_Essential_genes_identified_through_the_transcriptome_of_DepMap_database
Genes (142): AARS2, ACR, ACTR5, ADAM30, AHR, AQP6, ARHGAP19, ARHGAP29, ARL2BP, ASF1A, ASPM, ATG16L1, ATP5PF, ATP6AP2, ATP6V1G1, AURKAIP1, B3GALT6, BANF1, BCL6, BRD2, BRI3, CCNB1, CCND1, CCNE1, CD44, CDH2, CDK4, CEND1, CIAO2A, CIMIP5, CIP2A, CITED4, CKS2, COX11, CRIP3, CTXN1, CUL4B, DDX39B, DEF8, DEXI, DNAAF5, DNAJC11, DNM3, E2F3, EBPL, EGLN1, EIF4G1, ELP2, ERAL1, EVI5, FAM32A, FGFBP3, FOXC2, FOXF1, FOXO3, FRG2C, FSBP, FSCN1, FTCD, GAL3ST1, GNB1, GPATCH2, GPX8, H3-5, HARS1, HECTD1, IFNA5, IGF1R, IGSF3, IL9R, IRS2, JAG1, KLHL21, LMNB1, LPAR1, MAD2L2, MAP3K1, MAPK14, MDM2, METTL25, MGLL, MRPL58, NDUFAB1, NFKBIE, NHERF4, NOL8, NUAK2, OVGP1, PDGFRA, PDGFRB, PERP, PNMA1, POLQ, POU5F1B, PPIB, PPIH, PPM1D, PPP2R3C, RAB23, RALGAPA1, RASA4, REPS1, RILP, RNASEK, RPL28, SAMD9L, SLC29A4, SMAGP, SMIM1, SNAI2, SNX12, SOCS3, SOX3, SP110, SPATA31A6, STIL, SUMO1, SURF4, SYT15, TBCC, TCERG1, TFAP2C, TFAP4, THOC6, THUMPD2, TIPARP, TIPRL, TPTE, TPTE2, TSACC, TUBA4A, TULP4, UBALD2, UBXN2B, USB1, USF2, USP9X, WDR4, ZFX, ZNF680, ZNF787, ZNF829

Column: 262_2025_4034_MOESM5_ESM.xlsx-Supplementary_Table_5-Supplementary_Table_5_Essential_genes_identified_through_the_proteome_of_DepMap_database
Genes (33): AK3, ARL1, CCAR1, CD276, CDH2, COQ7, DDX39B, DNAJA1, EMC1, FUBP1, GNB1, GPATCH1, GPX8, GTF3C5, KHSRP, LEMD2, LMNB1, MCAT, MRPS15, NSUN4, NXF1, PCIF1, PDE4DIP, POLG2, RBFOX2, RHOA, RPS19BP1, SLC25A46, SNIP1, SNRPA, TBL1XR1, TMED10, VCPIP1

Column: 262_2025_4034_MOESM5_ESM.xlsx-Supplementary_Table_8-Supplementary_Table_8_Potential_synthetic_lethal_targets_identified_through_the_Depmap_database
Genes (375): ABTB3, ACOT2, ADAT3, ADRA1B, ADRA1D, ADRB1, AGXT, ALDH7A1, AP3S1, APLNR, ARHGAP31, ARHGAP39, ARHGEF5, ARL2BP, ASNS, ATG4A, ATP4A, ATXN7L3B, AZGP1, BEX2, BPIFA1, BRI3, C11orf21, C20orf144, C2orf42, C5orf24, C8orf33, CAPN5, CATSPERQ, CBY3, CCDC106, CCN2, CD7, CDKN1B, CDR2L, CELSR3, CEP152, CEP170B, CETN1, CHERP, CHMP1A, CIMAP1D, CLDN16, CLN8, CLTB, CNTRL, COASY, COPS4, CPN1, CPSF6, CRACDL, CRELD2, CROCC, CSNK1D, CTNND2, CTSZ, CYP11B1, CYP17A1, DAB1, DAGLB, DAO, DBNDD1, DCAF16, DCAF4L1, DCLK2, DDAH2, DDX27, DDX31, DELE1, DGCR6, DGKA, DIABLO, DIO2, DIP2A, DLGAP4, DMRTA2, DNAI2, DNPEP, DSG4, DUSP10, DUSP8, EEA1, EFHD1, EID3, EIF3A, EIF4ENIF1, ENHO, ENTR1, EPHA4, ETV2, EXOC5, FAM24A, FARP2, FBXO11, FCRLB, FGF21, FGF6, FH, FIGNL1, FLOT2, FMO1, FMR1NB, FSD2, FUBP1, GABBR1, GAD2, GAL3ST1, GCN1, GDF10, GDI2, GGCX, GLG1, GMDS, GOLM1, GOPC, GPBP1L1, GPC5, GPR108, GPR162, GPR25, GPR63, GRM2, GZF1, H2AC15, H2BC17, HAGHL, HELT, HELZ2, HIVEP2, HLCS, HOXD10, HSBP1, HSD17B4, HSD3B7, HSF1, HTR5A, HYAL1, IBA57, IGF2, IGFBP6, IGFLR1, IL15, IL16, INS, IQCE, IRF7, ITGA7, ITGBL1, ITPRID2, JOSD1, KCNC1, KCNC3, KCNK12, KDF1, KIAA0319L, KIAA0513, KL, KRTAP9-6, LAPTM5, LHB, LIG3, LIN37, LIPT1, LNP1, LOXL3, LOXL4, LRAT, LRCH1, LRCH4, LRFN5, LRIT1, LRRC14, LSG1, LSM12, MAGEA1, MAN1B1, MANEAL, MAPK7, MATK, MC3R, MCM8, MCTS1, MEAF6, METTL26, MIF4GD, MINAR2, MLKL, MNMIP1, MPL, MRGPRX3, MTBP, MTCL1, MTMR14, MXD3, MYADM, MYH8, NADK2, NALF1, NAPG, NCR3LG1, NECAP2, NEU2, NEU4, NHERF1, NPL, NR2F1, NR4A2, NRROS, NTPCR, NUP210, NVL, NYAP2, OMG, OSBPL1A, OSTM1, OTULIN, OVOL1, PARP16, PCF11, PDCD6, PDE6B, PDE8A, PGBD2, PIERCE1, PIK3C3, PIN4, PINX1, PKP3, PKP4, PLEKHA1, PLXNB3, PLXNC1, PMM2, POGK, PPCDC, PPM1D, PPOX, PPP1R16B, PRPF4, PRRC2B, PRSS50, PTPRE, PUM3, RAB20, RABAC1, RABEPK, RASGEF1C, RASGRP4, RBBP8NL, RBM17, RBMXL3, RHBDD1, RHBDL1, RIPOR3, RNF208, RPIA, RPL35, RPL36, RTL1, RTL3, SACK1E, SAP18, SART3, SCHIP1, SCRG1, SDHA, SDHAF1, SEMA3G, SERPINA9, SERPINF2, SF3A3, SGCZ, SH3BP5L, SH3D19, SHC4, SHF, SHROOM1, SKIL, SLC1A3, SLC22A17, SLC22A3, SLC26A8, SLC4A3, SLC52A1, SLC52A2, SLC5A9, SLC6A6, SLFN13, SLURP2, SMC4, SMG9, SMO, SMR3A, SMYD3, SOD3, SPAG1, SPHKAP, SPINK13, SPTB, SPTBN4, SPX, SRMS, SRRM1, SS18L1, SSRP1, STAB2, STK16, SYAP1, SYBU, TAS1R1, TBL1X, TCEA2, TEX261, TFG, THBS2, THEM6, THTPA, TIFAB, TIMCC, TLE2, TM7SF2, TMEM127, TMEM132A, TMEM140, TMEM175, TMEM213, TNC, TNFAIP1, TNFRSF10C, TNFSF9, TOMM22, TOP1MT, TPRG1L, TRAF5, TRAK1, TRIM2, TRIM27, TRIM32, TRIM36, TRIM40, TRIM67, TSLIG3A, TSR1, TSSC4, UAP1, UBE2Q2, UIMC1, UMOD, VCPIP1, VMA21, VPS13C, VPS4A, VSIG10, WDR43, WRAP73, XIRP1, XPNPEP2, XPO1, YOD1, ZBTB18, ZBTB42, ZBTB49, ZDHHC19, ZKSCAN3, ZNF12, ZNF236, ZNF407, ZNF441, ZNF511, ZNF573, ZNF618, ZNF619, ZNF831, ZNF84, ZWILCH

Column: 262_2025_4034_MOESM5_ESM.xlsx-Supplementary_Table_8-Unnamed_1
Genes (71): AAAS, ACOT12, ACTN4, AIMP2, AKAP3, API5, BCAN, BRAF, BTBD3, C3orf38, C4orf51, CCDC106, CCNC, CENPM, CLMP, CPD, CREB1, CSTF1, CSTF2, CTC1, DDX51, DOLK, DPH6, DYNLT1, EFNA3, ESPNL, FKBPL, FOXL2, GAB1, GAL3ST1, GDI2, GTF2H3, HIBCH, HMGN5, HSF1, HUWE1, IDI1, KANSL1, KAT7, KDELR2, KIF14, KIF15, KRAS, KRTAP5-5, LARP4, LIN54, MAX, MOCS1, NXT1, P2RY10, PERP, PHF10, PI4KB, PKMYT1, PPME1, PPP6C, PRODH, RAB10, RAPGEF2, RPRD1A, RPRD1B, SGO2, SLTM, SNX14, SPRYD4, SSX7, TMEM167A, TPRKB, YRDC, ZNF705G, ZNF763
